Gene lists read by software from the paper's tables and supplementary files (Rummagene). Names were converted to human gene symbols, whatever the organism studied; row order is not kept.

Genes (11): AHNAK2, AK2, CHRND, CTAGE9, ENPP3, FLG, FSIP2, MUC12, MUC5B, TSPEAR, ZNF644
Column: ncomms6973.nxml--Gene_s
Caption: to genes, all possible gene alterations were assessed, quality filtered and ranked by frequency (**Table 1**)  Genes with five or more recurrent copy number gains/lossesFSIP2AK2ZNF644ENPP3MUC12AHNAK2TSPEARFLGAK056431HCFC1, TMEM187, MIR3202-1, IRAK1, MIR718, MECP2, OPN1LW, TEX28, OPN1MW, TKTL1, FLNA, EMD, AK307233, RPL10, SNORA70, DQ570720, DNASE1L1, TAZCHRNDCTAGE9MUC5B

Paper: PMC4338546
